Gene lists read by software from the paper's tables and supplementary files (Rummagene). Names were converted to human gene symbols, whatever the organism studied; row order is not kept.

Genes (6): ERMN, LCMT1, LRRN3, NRBP1, SBNO1, TGOLN2
Column: 13293_2024_588_MOESM3_ESM.xlsx-male_blood-Unnamed_646

Genes (5): CRLS1, HECW2, TNPO2, TOB2, ZMYM3
Column: 13293_2024_588_MOESM3_ESM.xlsx-male_blood-Unnamed_647

Genes (6): APH1A, MIB1, ONECUT3, RRN3, ZNF430, ZNF460
Column: 13293_2024_588_MOESM3_ESM.xlsx-male_blood-Unnamed_648

Genes (6): CD84, KIAA1328, LEPROT, MTHFD2, SUCO, TMEM72
Column: 13293_2024_588_MOESM3_ESM.xlsx-male_blood-Unnamed_649

Genes (6): EHMT2, KRTAP19-1, LY6K, SFMBT1, TAOK1, VAPB
Column: 13293_2024_588_MOESM3_ESM.xlsx-male_blood-Unnamed_650

Genes (6): CCNH, EPDR1, ISYNA1, NCEH1, POP1, RLN3
Column: 13293_2024_588_MOESM3_ESM.xlsx-male_blood-Unnamed_651

Genes (6): ALKBH4, KCNAB2, KDELR1, LRRN1, MBD3, RASL10B
Column: 13293_2024_588_MOESM3_ESM.xlsx-male_blood-Unnamed_652

Genes (6): FGFRL1, HAUS6, NBPF15, SERINC3, ZNF664, ZSWIM6
Column: 13293_2024_588_MOESM3_ESM.xlsx-male_blood-Unnamed_653

Genes (6): AHI1, PDE7A, TMED2, TREH, USP37, ZRANB1
Column: 13293_2024_588_MOESM3_ESM.xlsx-male_blood-Unnamed_654

Genes (6): GATAD1, KLHL28, POMK, PPP1R12C, PPP3CC, YWHAQ
Column: 13293_2024_588_MOESM3_ESM.xlsx-male_blood-Unnamed_655

Genes (6): CLN6, ENPP5, MAPRE2, NDE1, POU2AF3, SLC25A3
Column: 13293_2024_588_MOESM3_ESM.xlsx-male_blood-Unnamed_656

Genes (6): CPSF6, DYNLL2, ERCC6L, EXOC4, NOL8, PLEK
Column: 13293_2024_588_MOESM3_ESM.xlsx-male_blood-Unnamed_657

Genes (6): ADAMTS5, CXCL8, MED9, MFSD6, NECAB1, PSMA3
Column: 13293_2024_588_MOESM3_ESM.xlsx-male_blood-Unnamed_658

Genes (6): ADGRL1, ARHGEF28, HNRNPUL1, MOB1A, RGS1, SLC38A12
Column: 13293_2024_588_MOESM3_ESM.xlsx-male_blood-Unnamed_659

Genes (6): CEP131, PALS1, RPP14, RSAD1, SP2, TBC1D8B
Column: 13293_2024_588_MOESM3_ESM.xlsx-male_blood-Unnamed_660

Genes (6): ICE2, NSUN2, NUCKS1, PRDM4, UBE2A, WDR33
Column: 13293_2024_588_MOESM3_ESM.xlsx-male_blood-Unnamed_661

Genes (6): CDCP1, LRRC59, NBPF9, RNF125, WDR45, ZNF43
Column: 13293_2024_588_MOESM3_ESM.xlsx-male_blood-Unnamed_662

Genes (6): AHNAK, SDHAF2, SEC23IP, TMEM127, ZKSCAN1, ZNF718
Column: 13293_2024_588_MOESM3_ESM.xlsx-male_blood-Unnamed_663

Genes (6): ABHD18, AKAP11, MAP7D1, NMRK1, SNN, THOC6
Column: 13293_2024_588_MOESM3_ESM.xlsx-male_blood-Unnamed_664

Genes (6): ATXN2L, BHLHE41, GPR65, PROSER3, RNF20, SLC35A5
Column: 13293_2024_588_MOESM3_ESM.xlsx-male_blood-Unnamed_665

Genes (6): ADGRG2, ATXN7L3, HDAC3, LYPLA2, PANK3, SLC38A4
Column: 13293_2024_588_MOESM3_ESM.xlsx-male_blood-Unnamed_666

Genes (6): DDX42, DNAJB14, TXNL1, UQCC3, XKR8, ZNF512B
Column: 13293_2024_588_MOESM3_ESM.xlsx-male_blood-Unnamed_667

Genes (6): CENPQ, DDHD1, LRRC75A, RUFY3, SOS1, XPO4
Column: 13293_2024_588_MOESM3_ESM.xlsx-male_blood-Unnamed_668

Genes (6): AEN, AKAIN1, NT5C2, RPRD1A, TCF20, WNT5B
Column: 13293_2024_588_MOESM3_ESM.xlsx-male_blood-Unnamed_669

Genes (6): ACIN1, ADPGK, ENPP1, JMJD4, PRAMEF11, ZNF532
Column: 13293_2024_588_MOESM3_ESM.xlsx-male_blood-Unnamed_670

Genes (6): ARFGEF2, FHIP1B, KDM2A, NEIL3, RDM1, UBE2Z
Column: 13293_2024_588_MOESM3_ESM.xlsx-male_blood-Unnamed_671

Genes (6): DAAM1, PRPF8, SYNRG, TMEM140, TNIP2, ZNF644
Column: 13293_2024_588_MOESM3_ESM.xlsx-male_blood-Unnamed_672

Genes (6): ASCC2, CCT8, CPPED1, PANK3, PLPPR4, ZNF292
Column: 13293_2024_588_MOESM3_ESM.xlsx-male_blood-Unnamed_673

Genes (6): AGPAT5, CARMIL1, MSANTD4, SIPA1L3, WWP1, ZFAND1
Column: 13293_2024_588_MOESM3_ESM.xlsx-male_blood-Unnamed_674

Genes (6): AKAP10, DRAM1, DUSP16, FYRD1, GREM1, KIF1B
Column: 13293_2024_588_MOESM3_ESM.xlsx-male_blood-Unnamed_675

Genes (6): C1orf21, DNAJA4, GPAT3, STK39, TNRC6B, TOX2
Column: 13293_2024_588_MOESM3_ESM.xlsx-male_blood-Unnamed_676

Genes (5): ARHGAP19, CCNL2, CNOT3, FAM120A, NDUFAF7
Column: 13293_2024_588_MOESM3_ESM.xlsx-male_blood-Unnamed_677

Genes (6): AAK1, GSE1, MIDN, SESN2, ZNF229, ZNF823
Column: 13293_2024_588_MOESM3_ESM.xlsx-male_blood-Unnamed_678

Genes (6): ACBD5, ATP11B, DCPH1, DOCK10, KLHDC10, LZTS2
Column: 13293_2024_588_MOESM3_ESM.xlsx-male_blood-Unnamed_679

Genes (6): FRYL, MARCKS, MRFAP1, NUP210, SLX4, ZNF407
Column: 13293_2024_588_MOESM3_ESM.xlsx-male_blood-Unnamed_680

Genes (6): CDK12, KANSL3, PLPP2, SLC2A13, SPRYD3, VPS13A
Column: 13293_2024_588_MOESM3_ESM.xlsx-male_blood-Unnamed_681

Genes (6): CNOT12, EXOC7, FMNL2, FNBP4, IQCC, PLPP3
Column: 13293_2024_588_MOESM3_ESM.xlsx-male_blood-Unnamed_682

Genes (6): ASXL1, BTBD7, EMILIN3, MGA, TMEM123, TXNIP
Column: 13293_2024_588_MOESM3_ESM.xlsx-male_blood-Unnamed_683

Genes (6): CAMSAP2, HHAT, KCNE5, NUP188, PCMTD1, R3HDM4
Column: 13293_2024_588_MOESM3_ESM.xlsx-male_blood-Unnamed_684

Genes (6): CDC50A, LSM8, MIDEAS, PNISR, UBR2, WDR17
Column: 13293_2024_588_MOESM3_ESM.xlsx-male_blood-Unnamed_685

Genes (6): ACSL6, ARAP2, SELENOT, SIPA1L1, UGGT2, ZBTB47
Column: 13293_2024_588_MOESM3_ESM.xlsx-male_blood-Unnamed_686

Genes (6): CLASP1, EPC2, FAT3, PLPPR1, ZNF526, ZNF83
Column: 13293_2024_588_MOESM3_ESM.xlsx-male_blood-Unnamed_687

Genes (6): AGAP1, MBD5, MRPL57, NBAS, SLAIN1, SYNE1
Column: 13293_2024_588_MOESM3_ESM.xlsx-male_blood-Unnamed_688

Genes (6): CNOT1, KHNYN, LNPK, NAA30, RIOK2, TBC1D20
Column: 13293_2024_588_MOESM3_ESM.xlsx-male_blood-Unnamed_689

Genes (6): CENPN, RNF187, SLC25A38, SRSF8, SUN1, TMEM170A
Column: 13293_2024_588_MOESM3_ESM.xlsx-male_blood-Unnamed_690

Genes (6): ARHGEF12, DENND4C, GSDMB, HINT3, NKAIN2, PCNX3
Column: 13293_2024_588_MOESM3_ESM.xlsx-male_blood-Unnamed_691

Genes (6): KMT5C, LARP1, NRDE2, PCDHGC4, SIRPA, TDRP
Column: 13293_2024_588_MOESM3_ESM.xlsx-male_blood-Unnamed_692

Genes (6): ATF7IP, BORCS5, CYP26B1, RRP8, SESN3, ZNF579
Column: 13293_2024_588_MOESM3_ESM.xlsx-male_blood-Unnamed_693

Genes (6): ADNP, CNGB3, EIF5A2, LONRF2, SPTY2D1, ZNF280B
Column: 13293_2024_588_MOESM3_ESM.xlsx-male_blood-Unnamed_694

Genes (6): ARL13B, KRT80, MCRIP2, PIP5K1C, SAR1A, YLPM1
Column: 13293_2024_588_MOESM3_ESM.xlsx-male_blood-Unnamed_695

Genes (6): GPCPD1, GSC, JPH1, SIRT5, TMEM263, TRIM65
Column: 13293_2024_588_MOESM3_ESM.xlsx-male_blood-Unnamed_696

Genes (6): BRD4, CKAP2L, EMC7, SAMTOR, TSEN54, ZNF624
Column: 13293_2024_588_MOESM3_ESM.xlsx-male_blood-Unnamed_697

Genes (6): AGPAT3, CCDC137, CCDC185, FNIP2, PPM1L, SUZ12
Column: 13293_2024_588_MOESM3_ESM.xlsx-male_blood-Unnamed_698

Genes (6): AGPAT4, CWC22, IRF2BP2, LMNTD2, RNF38, SLC39A14
Column: 13293_2024_588_MOESM3_ESM.xlsx-male_blood-Unnamed_699

Genes (6): COXFA4L2, KIF7, LONRF2, MTBP, PIGW, SRRM2
Column: 13293_2024_588_MOESM3_ESM.xlsx-male_blood-Unnamed_700

Genes (6): FMC1, MGAT4B, NAPB, PMEPA1, ZNF281, ZNF721
Column: 13293_2024_588_MOESM3_ESM.xlsx-male_blood-Unnamed_701

Genes (6): DUSP22, PSMB3, SNIP1, STMN3, TMEM50A, VMA21
Column: 13293_2024_588_MOESM3_ESM.xlsx-male_blood-Unnamed_702

Genes (6): CD2AP, CFAP36, FOXK1, MSL1, OLFML3, SLC41A2
Column: 13293_2024_588_MOESM3_ESM.xlsx-male_blood-Unnamed_703

Genes (6): BRD10, HPS3, KPNA6, MRPS22, MT1HL1, RSBN1L
Column: 13293_2024_588_MOESM3_ESM.xlsx-male_blood-Unnamed_704

Genes (6): ATG4D, CELF1, MAP3K21, PLD3, SMYD2, ZDHHC23
Column: 13293_2024_588_MOESM3_ESM.xlsx-male_blood-Unnamed_705

Genes (6): ASZ1, GCNA, GK5, MANEAL, SH3BP4, TOMM22
Column: 13293_2024_588_MOESM3_ESM.xlsx-male_blood-Unnamed_706

Genes (6): GABARAPL1, PCLAF, TIPRL, TULP4, UNC45B, ZNF845
Column: 13293_2024_588_MOESM3_ESM.xlsx-male_blood-Unnamed_707

Genes (6): PISD, PLSCR4, SLC25A29, SPMIP10, STEAP2, ZNF689
Column: 13293_2024_588_MOESM3_ESM.xlsx-male_blood-Unnamed_708

Genes (6): BCL2L13, CBLN3, CD200R1, EOGT, HDGFL2, NAT14
Column: 13293_2024_588_MOESM3_ESM.xlsx-male_blood-Unnamed_709

Genes (6): ARAP1, CHSY3, DNAAF4, DSTYK, SALL4, SPPL3
Column: 13293_2024_588_MOESM3_ESM.xlsx-male_blood-Unnamed_710

Genes (6): AGAP3, DOLPP1, ENTR1, SLC27A1, SLC39A6, TRUB1
Column: 13293_2024_588_MOESM3_ESM.xlsx-male_blood-Unnamed_711

Genes (6): DNAJB5, KCNH5, LMTK3, PEDS1-UBE2V1, SLC39A10, SLC66A1
Column: 13293_2024_588_MOESM3_ESM.xlsx-male_blood-Unnamed_712

Genes (6): ATP8B2, NHLRC3, NIPBL, PRAG1, WHAMM, ZNF684
Column: 13293_2024_588_MOESM3_ESM.xlsx-male_blood-Unnamed_713

Genes (6): ATL3, ERGIC1, GSDME, IGIP, SDE2, ZGPAT
Column: 13293_2024_588_MOESM3_ESM.xlsx-male_blood-Unnamed_714

Genes (6): CYP20A1, GASK1A, NANP, NSL1, OCLN, ZBTB40
Column: 13293_2024_588_MOESM3_ESM.xlsx-male_blood-Unnamed_715

Genes (5): MFSD8, SIN3A, SRGAP1, TLE5, ZNF142
Column: 13293_2024_588_MOESM3_ESM.xlsx-male_blood-Unnamed_716

Genes (5): BRWD3, NSMF, PWWP3B, TAOK1, TMEM87A
Column: 13293_2024_588_MOESM3_ESM.xlsx-male_blood-Unnamed_717

Genes (6): IFI30, LRIG1, MFAP3, NCEH1, RC3H1, TENT4A
Column: 13293_2024_588_MOESM3_ESM.xlsx-male_blood-Unnamed_718

Genes (5): ARRDC3, CFAP299, HES4, MMAA, PLEKHG3
Column: 13293_2024_588_MOESM3_ESM.xlsx-male_blood-Unnamed_719

Genes (5): CNTNAP2, CYREN, MMGT1, PIEZO1, SIPA1L2
Column: 13293_2024_588_MOESM3_ESM.xlsx-male_blood-Unnamed_720

Genes (5): ADA2, APPL1, ARHGAP21, FAM117B, TCTN3
Column: 13293_2024_588_MOESM3_ESM.xlsx-male_blood-Unnamed_721

Genes (5): ETV3, RIMOC1, SHROOM3, STING1, SZRD1
Column: 13293_2024_588_MOESM3_ESM.xlsx-male_blood-Unnamed_722

Genes (5): CCDC146, GATD1, NSUN6, SACS, SAE1
Column: 13293_2024_588_MOESM3_ESM.xlsx-male_blood-Unnamed_723

Genes (6): ADSS1, DHX37, KCNQ5, POU5F1, SS18L1, TIMM13
Column: 13293_2024_588_MOESM3_ESM.xlsx-male_blood-Unnamed_724

Genes (6): CCN1, HBP1, NUDT22, PARG, TNRC6C, ZNF746
Column: 13293_2024_588_MOESM3_ESM.xlsx-male_blood-Unnamed_725

Genes (5): CCN2, FER, FHIP2A, PABPC1, PGBD1
Column: 13293_2024_588_MOESM3_ESM.xlsx-male_blood-Unnamed_726

Genes (6): ABHD17C, GET3, LIPT1, MTR, SNX5, ZDHHC8
Column: 13293_2024_588_MOESM3_ESM.xlsx-male_blood-Unnamed_727

Genes (6): BRPF3, ENPP5, H1-0, HNF1B, PCBD1, ZNF664
Column: 13293_2024_588_MOESM3_ESM.xlsx-male_blood-Unnamed_728

Genes (6): CLPTM1, EIF3K, LGR6, NUP58, PMM2, VPS26C
Column: 13293_2024_588_MOESM3_ESM.xlsx-male_blood-Unnamed_729

Genes (6): CAVIN1, CCL4, DHX9, REPIN1, SAV1, TWIST1
Column: 13293_2024_588_MOESM3_ESM.xlsx-male_blood-Unnamed_730

Genes (6): BLOC1S5, CKB, HTR2A, KIFBP, SENP1, TIGAR
Column: 13293_2024_588_MOESM3_ESM.xlsx-male_blood-Unnamed_731

Genes (6): ANO3, CFAP97, GABRA5, MARCHF5, PEX10, UBN1
Column: 13293_2024_588_MOESM3_ESM.xlsx-male_blood-Unnamed_732

Genes (6): ADAM23, CLTRN, ITSN1, PRSS22, SELENOI, SERTAD3
Column: 13293_2024_588_MOESM3_ESM.xlsx-male_blood-Unnamed_733

Genes (6): AMPD2, C2orf15, DNTTIP2, KCTD11, SCT, SNX16
Column: 13293_2024_588_MOESM3_ESM.xlsx-male_blood-Unnamed_734

Genes (6): CD200, DUS1L, FASN, GALNT17, SAMTOR, VPS36
Column: 13293_2024_588_MOESM3_ESM.xlsx-male_blood-Unnamed_735

Genes (6): ABCG4, IER3IP1, JHY, NRDC, PABPN1, SLC25A25
Column: 13293_2024_588_MOESM3_ESM.xlsx-male_blood-Unnamed_736

Genes (6): CCS, CRIM1, HASPIN, L3MBTL3, NSD3, RHBDF1
Column: 13293_2024_588_MOESM3_ESM.xlsx-male_blood-Unnamed_737

Genes (6): BTBD1, COX17, ELOC, SHISA5, SLC49A4, ZMAT3
Column: 13293_2024_588_MOESM3_ESM.xlsx-male_blood-Unnamed_738

Genes (6): CAVIN3, GIGYF1, PDZD11, SH3KBP1, TRIM28, UMAD1
Column: 13293_2024_588_MOESM3_ESM.xlsx-male_blood-Unnamed_739

Genes (6): CELF1, DIPK1B, MMUT, SMURF2, TEP1, TNFRSF12A
Column: 13293_2024_588_MOESM3_ESM.xlsx-male_blood-Unnamed_740

Genes (6): CERK, HNRNPH2, HNRNPH3, JPT1, STPG4, YTHDF2
Column: 13293_2024_588_MOESM3_ESM.xlsx-male_blood-Unnamed_741

Genes (6): CCDC9B, ELMO1, GNPNAT1, ISYNA1, MAPK8IP2, PALM2AKAP2
Column: 13293_2024_588_MOESM3_ESM.xlsx-male_blood-Unnamed_742

Genes (6): DCLRE1B, H1-2, NELFCD, NOSTRIN, PRRC2B, TENT4B
Column: 13293_2024_588_MOESM3_ESM.xlsx-male_blood-Unnamed_743

Genes (6): CDCP1, ENPP2, H1-3, RO60, TMEM138, TONSL
Column: 13293_2024_588_MOESM3_ESM.xlsx-male_blood-Unnamed_744

Genes (6): BAZ2A, H1-4, MYH11, RAB14, REEP1, TRMT9B
Column: 13293_2024_588_MOESM3_ESM.xlsx-male_blood-Unnamed_745

Genes (6): GDE1, H1-1, HNRNPC, JMJD4, RESF1, SV2A
Column: 13293_2024_588_MOESM3_ESM.xlsx-male_blood-Unnamed_746

Genes (6): H3C6, MBOAT1, MON1B, SHLD3, ZFYVE1, ZNF747
Column: 13293_2024_588_MOESM3_ESM.xlsx-male_blood-Unnamed_747

Genes (5): DDRGK1, ECPAS, KLHDC10, LILRB1, STX18
Column: 13293_2024_588_MOESM3_ESM.xlsx-male_blood-Unnamed_748

Genes (5): ANKRD12, ATG9A, NEBL, SLC38A2, ZBTB7A
Column: 13293_2024_588_MOESM3_ESM.xlsx-male_blood-Unnamed_751

Genes (5): ERICH6, FAT4, NUP133, RWDD3, ZNF562
Column: 13293_2024_588_MOESM3_ESM.xlsx-male_blood-Unnamed_759

Genes (7): CDK6, CSE1L, IRS2, MYCN, SH3GLB1, THBS1, UPF1
Column: 13293_2024_588_MOESM3_ESM.xlsx-male_brain-Targets; 13293_2024_588_MOESM6_ESM.xlsx-male_brain-Targets

Genes (7): CSK, IRS1, MCL1, RDH11, RPA1, TWF1, UHMK1
Column: 13293_2024_588_MOESM3_ESM.xlsx-male_brain-Unnamed_3; 13293_2024_588_MOESM6_ESM.xlsx-male_brain-Unnamed_3

Genes (7): CCND1, CDK6, EGFR, LACTB2, LRRC58, SLC25A10, ST8SIA1
Column: 13293_2024_588_MOESM3_ESM.xlsx-male_brain-Unnamed_4; 13293_2024_588_MOESM6_ESM.xlsx-male_brain-Unnamed_4

Genes (7): CTH, MRPS2, PLAG1, RAF1, SLC22A4, ZEB1, ZNF226
Column: 13293_2024_588_MOESM3_ESM.xlsx-male_brain-Unnamed_5; 13293_2024_588_MOESM6_ESM.xlsx-male_brain-Unnamed_5

Genes (7): CTNNA1, GLCCI1, GOLGA7, GOLPH3L, PAK1, RNF138, SORL1
Column: 13293_2024_588_MOESM3_ESM.xlsx-male_brain-Unnamed_6; 13293_2024_588_MOESM6_ESM.xlsx-male_brain-Unnamed_6

Genes (7): ATXN1, CTNS, HSD17B12, LRRC58, SLC16A10, SNCA, TRIM21
Column: 13293_2024_588_MOESM3_ESM.xlsx-male_brain-Unnamed_7; 13293_2024_588_MOESM6_ESM.xlsx-male_brain-Unnamed_7

Genes (6): ABCB1, CTPS1, MRTO4, PRRG4, SPARC, SSBP1
Column: 13293_2024_588_MOESM3_ESM.xlsx-male_brain-Unnamed_8; 13293_2024_588_MOESM6_ESM.xlsx-male_brain-Unnamed_8

Genes (7): AGO2, COL3A1, CXADR, SSR2, TNK2, TUBD1, ZNF226
Column: 13293_2024_588_MOESM3_ESM.xlsx-male_brain-Unnamed_9; 13293_2024_588_MOESM6_ESM.xlsx-male_brain-Unnamed_9

Genes (7): B2M, COL4A1, CYB5A, LAMC2, PRKD2, TFAM, TUBE1
Column: 13293_2024_588_MOESM3_ESM.xlsx-male_brain-Unnamed_10; 13293_2024_588_MOESM6_ESM.xlsx-male_brain-Unnamed_10

Genes (7): BCL2, CD55, CDC27, GPN3, HDAC4, SPARC, TUFM
Column: 13293_2024_588_MOESM3_ESM.xlsx-male_brain-Unnamed_11; 13293_2024_588_MOESM6_ESM.xlsx-male_brain-Unnamed_11

Genes (7): CASP9, CHD4, COL4A2, CPA4, DAPK1, TIMELESS, YWHAB
Column: 13293_2024_588_MOESM3_ESM.xlsx-male_brain-Unnamed_12; 13293_2024_588_MOESM6_ESM.xlsx-male_brain-Unnamed_12

Genes (7): AR, DBN1, FBN1, GCNT1, KCNH2, MRPL27, ZNF91
Column: 13293_2024_588_MOESM3_ESM.xlsx-male_brain-Unnamed_13; 13293_2024_588_MOESM6_ESM.xlsx-male_brain-Unnamed_13

Genes (7): CHRNB1, DDIT3, GRM8, NRAS, TPI1, UBAP1, ZKSCAN1
Column: 13293_2024_588_MOESM3_ESM.xlsx-male_brain-Unnamed_14; 13293_2024_588_MOESM6_ESM.xlsx-male_brain-Unnamed_14

Genes (7): ASXL2, CTDSP1, DDOST, DMXL1, HOXA10, KRCC1, ZNF155
Column: 13293_2024_588_MOESM3_ESM.xlsx-male_brain-Unnamed_15; 13293_2024_588_MOESM6_ESM.xlsx-male_brain-Unnamed_15

Genes (7): DACT1, DKC1, EIF3D, IGFBP2, RFFL, TIMM8A, UGDH
Column: 13293_2024_588_MOESM3_ESM.xlsx-male_brain-Unnamed_16; 13293_2024_588_MOESM6_ESM.xlsx-male_brain-Unnamed_16

Genes (7): ARF4, DNAH5, EIF5, KRT36, LPP, SGPL1, UBR5
Column: 13293_2024_588_MOESM3_ESM.xlsx-male_brain-Unnamed_17; 13293_2024_588_MOESM6_ESM.xlsx-male_brain-Unnamed_17

Genes (7): DYNC1LI2, EPB41L1, MBNL1, PAGE1, POMP, SERP1, TRPS1
Column: 13293_2024_588_MOESM3_ESM.xlsx-male_brain-Unnamed_18; 13293_2024_588_MOESM6_ESM.xlsx-male_brain-Unnamed_18

Genes (7): CD276, CRLF3, DPAGT1, FGF5, NAPA, SERPINB5, UBE2B
Column: 13293_2024_588_MOESM3_ESM.xlsx-male_brain-Unnamed_19; 13293_2024_588_MOESM6_ESM.xlsx-male_brain-Unnamed_19

Genes (7): COMMD10, DPYD, GNG5, MTMR1, POGK, YY1, ZFP91
Column: 13293_2024_588_MOESM3_ESM.xlsx-male_brain-Unnamed_20; 13293_2024_588_MOESM6_ESM.xlsx-male_brain-Unnamed_20

Genes (7): DPYSL2, GSR, HDAC3, VHL, ZBTB25, ZNF107, ZNF264
Column: 13293_2024_588_MOESM3_ESM.xlsx-male_brain-Unnamed_21; 13293_2024_588_MOESM6_ESM.xlsx-male_brain-Unnamed_21

Genes (7): DDX41, DPYSL3, FGF23, MCM3AP, NDUFV3, OSBPL8, OSMR
Column: 13293_2024_588_MOESM3_ESM.xlsx-male_brain-Unnamed_22; 13293_2024_588_MOESM6_ESM.xlsx-male_brain-Unnamed_22

Genes (7): DRD5, NEUROD2, NPEPPS, RYK, SLC25A14, SLC7A11, SNX9
Column: 13293_2024_588_MOESM3_ESM.xlsx-male_brain-Unnamed_23; 13293_2024_588_MOESM6_ESM.xlsx-male_brain-Unnamed_23

Genes (7): ANAPC7, CLK2, DSG2, EDEM1, NPR1, PTK2, PTP4A1
Column: 13293_2024_588_MOESM3_ESM.xlsx-male_brain-Unnamed_24; 13293_2024_588_MOESM6_ESM.xlsx-male_brain-Unnamed_24

Genes (7): ATIC, CAD, DSP, NAMPT, PAK3, TUSC2, YTHDF2
Column: 13293_2024_588_MOESM3_ESM.xlsx-male_brain-Unnamed_25; 13293_2024_588_MOESM6_ESM.xlsx-male_brain-Unnamed_25

Genes (7): BTG2, CASP8, FASN, IP6K2, PRKAA1, SLC26A2, TRDN
Column: 13293_2024_588_MOESM3_ESM.xlsx-male_brain-Unnamed_26; 13293_2024_588_MOESM6_ESM.xlsx-male_brain-Unnamed_26

Genes (7): BMPR2, HBEGF, HIC2, MAP2K6, SERPINH1, SFMBT1, UBE2L6
Column: 13293_2024_588_MOESM3_ESM.xlsx-male_brain-Unnamed_27; 13293_2024_588_MOESM6_ESM.xlsx-male_brain-Unnamed_27

Genes (7): CD2AP, CDC27, DUSP5, MED17, MYC, PTPN14, UBE2J1
Column: 13293_2024_588_MOESM3_ESM.xlsx-male_brain-Unnamed_28; 13293_2024_588_MOESM6_ESM.xlsx-male_brain-Unnamed_28

Genes (7): ANKFY1, COL5A2, DUSP7, MATR3, PTPRJ, SULT1B1, TRAF4
Column: 13293_2024_588_MOESM3_ESM.xlsx-male_brain-Unnamed_29; 13293_2024_588_MOESM6_ESM.xlsx-male_brain-Unnamed_29

Genes (7): ACVR1B, BAD, COL10A1, CTDSPL2, DNTTIP2, DVL3, RAB3B
Column: 13293_2024_588_MOESM3_ESM.xlsx-male_brain-Unnamed_30; 13293_2024_588_MOESM6_ESM.xlsx-male_brain-Unnamed_30

Genes (7): CETN2, CSRP1, CXXC5, DCUN1D1, DYRK1A, RAB13, TLR4
Column: 13293_2024_588_MOESM3_ESM.xlsx-male_brain-Unnamed_31; 13293_2024_588_MOESM6_ESM.xlsx-male_brain-Unnamed_31

Genes (7): AZIN1, COL6A3, DYNC1LI2, EDN1, LITAF, RAD51, STARD7
Column: 13293_2024_588_MOESM3_ESM.xlsx-male_brain-Unnamed_32; 13293_2024_588_MOESM6_ESM.xlsx-male_brain-Unnamed_32

Genes (7): CAV1, COX11, ERAP2, FKTN, MEGF9, RANGAP1, TRIM33
Column: 13293_2024_588_MOESM3_ESM.xlsx-male_brain-Unnamed_33; 13293_2024_588_MOESM6_ESM.xlsx-male_brain-Unnamed_33

Genes (7): EIF1AX, EPHB1, GNAQ, KLHL15, RRAD, SRRT, TSC22D4
Column: 13293_2024_588_MOESM3_ESM.xlsx-male_brain-Unnamed_34; 13293_2024_588_MOESM6_ESM.xlsx-male_brain-Unnamed_34

Genes (7): CPEB4, CUTA, EIF2S1, EPHB6, HLA-A, TACR3, TSKU
Column: 13293_2024_588_MOESM3_ESM.xlsx-male_brain-Unnamed_35; 13293_2024_588_MOESM6_ESM.xlsx-male_brain-Unnamed_35

Genes (7): ARHGAP35, DCTD, EIF2B1, INSIG1, TAF9B, TMF1, UBASH3B
Column: 13293_2024_588_MOESM3_ESM.xlsx-male_brain-Unnamed_36; 13293_2024_588_MOESM6_ESM.xlsx-male_brain-Unnamed_36

Genes (7): EIF4EBP1, LOX, RAB3C, RAB4A, RELA, UGT2B4, YPEL5
Column: 13293_2024_588_MOESM3_ESM.xlsx-male_brain-Unnamed_37; 13293_2024_588_MOESM6_ESM.xlsx-male_brain-Unnamed_37

Genes (7): EIF4G1, LPL, RASD1, SLC25A23, VNN1, ZFX, ZNF354B
Column: 13293_2024_588_MOESM3_ESM.xlsx-male_brain-Unnamed_38; 13293_2024_588_MOESM6_ESM.xlsx-male_brain-Unnamed_38

Genes (7): EIF5, FKBP7, FYCO1, LRPAP1, PARP15, SLC16A5, ZNF711
Column: 13293_2024_588_MOESM3_ESM.xlsx-male_brain-Unnamed_39; 13293_2024_588_MOESM6_ESM.xlsx-male_brain-Unnamed_39

Genes (7): ASB1, ELK1, MDM2, PCSK7, VPS26A, ZNF195, ZNF678
Column: 13293_2024_588_MOESM3_ESM.xlsx-male_brain-Unnamed_40; 13293_2024_588_MOESM6_ESM.xlsx-male_brain-Unnamed_40

Genes (7): EMP1, IFT25, IYD, LPAR2, MAP3K9, PHC2, ZNF208
Column: 13293_2024_588_MOESM3_ESM.xlsx-male_brain-Unnamed_41; 13293_2024_588_MOESM6_ESM.xlsx-male_brain-Unnamed_41

Genes (7): CAB39, ETF1, GOLPH3L, MMP2, RBM12B, SLC25A16, SLC29A1
Column: 13293_2024_588_MOESM3_ESM.xlsx-male_brain-Unnamed_42; 13293_2024_588_MOESM6_ESM.xlsx-male_brain-Unnamed_42

Genes (7): ARID1A, CBX7, EP300, ITIH5, NASP, RAB8B, SLIT2
Column: 13293_2024_588_MOESM3_ESM.xlsx-male_brain-Unnamed_43; 13293_2024_588_MOESM6_ESM.xlsx-male_brain-Unnamed_43

Genes (7): CYFIP2, EPAS1, PDGFRB, PPIG, RSF1, SGPL1, TNFRSF10B
Column: 13293_2024_588_MOESM3_ESM.xlsx-male_brain-Unnamed_44; 13293_2024_588_MOESM6_ESM.xlsx-male_brain-Unnamed_44

Genes (7): EPB41L1, JARID2, KDM3B, KIF3B, PGM3, SMIM13, TRIP10
Column: 13293_2024_588_MOESM3_ESM.xlsx-male_brain-Unnamed_45; 13293_2024_588_MOESM6_ESM.xlsx-male_brain-Unnamed_45

Genes (7): ADAMTS4, ATXN1, EPB41L2, GALNT7, NMT2, PKP1, PTCH2
Column: 13293_2024_588_MOESM3_ESM.xlsx-male_brain-Unnamed_46; 13293_2024_588_MOESM6_ESM.xlsx-male_brain-Unnamed_46

Genes (7): BCL11A, CCNE1, DDX23, DMTN, KCNJ10, PPM1F, PRPS1
Column: 13293_2024_588_MOESM3_ESM.xlsx-male_brain-Unnamed_47; 13293_2024_588_MOESM6_ESM.xlsx-male_brain-Unnamed_47

Genes (7): EPHA4, FXYD6, HRK, MAPK9, NUP93, PSMB5, SPTLC2
Column: 13293_2024_588_MOESM3_ESM.xlsx-male_brain-Unnamed_48; 13293_2024_588_MOESM6_ESM.xlsx-male_brain-Unnamed_48

Genes (7): CRKL, EPHX1, IER2, PUM1, RAB4B, REL, ZNF223
Column: 13293_2024_588_MOESM3_ESM.xlsx-male_brain-Unnamed_49; 13293_2024_588_MOESM6_ESM.xlsx-male_brain-Unnamed_49

Genes (7): BRWD1, C1D, DOCK3, EPS8, PPIF, RFC2, WSB1
Column: 13293_2024_588_MOESM3_ESM.xlsx-male_brain-Unnamed_50; 13293_2024_588_MOESM6_ESM.xlsx-male_brain-Unnamed_50

Genes (7): ANP32B, ETV4, NACC1, PCBP3, RPL4, SIAH2, WDR41
Column: 13293_2024_588_MOESM3_ESM.xlsx-male_brain-Unnamed_51; 13293_2024_588_MOESM6_ESM.xlsx-male_brain-Unnamed_51

Genes (7): BAX, COLEC10, CTTNBP2NL, EVI2A, SLC23A2, TERF2, TERF2IP
Column: 13293_2024_588_MOESM3_ESM.xlsx-male_brain-Unnamed_52; 13293_2024_588_MOESM6_ESM.xlsx-male_brain-Unnamed_52

Genes (7): CBL, CDC25B, EXTL2, NOM1, PDLIM5, SLC38A2, TLE3
Column: 13293_2024_588_MOESM3_ESM.xlsx-male_brain-Unnamed_53; 13293_2024_588_MOESM6_ESM.xlsx-male_brain-Unnamed_53

Genes (7): CDC23, CNN3, CSTA, EXTL3, GFOD1, RAB10, TMEM196
Column: 13293_2024_588_MOESM3_ESM.xlsx-male_brain-Unnamed_54; 13293_2024_588_MOESM6_ESM.xlsx-male_brain-Unnamed_54

Genes (7): CFLAR, EYA1, FAT1, PTPRT, RHOF, SLC28A1, ST6GALNAC3
Column: 13293_2024_588_MOESM3_ESM.xlsx-male_brain-Unnamed_55; 13293_2024_588_MOESM6_ESM.xlsx-male_brain-Unnamed_55

Genes (7): COX7A2L, F2RL1, FOS, FOSL2, OTUD7A, SGTB, SLC2A6
Column: 13293_2024_588_MOESM3_ESM.xlsx-male_brain-Unnamed_56; 13293_2024_588_MOESM6_ESM.xlsx-male_brain-Unnamed_56

Genes (7): ACACA, EGLN1, FABP4, HCLS1, IGFBP5, RHOBTB3, SLC33A1
Column: 13293_2024_588_MOESM3_ESM.xlsx-male_brain-Unnamed_57; 13293_2024_588_MOESM6_ESM.xlsx-male_brain-Unnamed_57

Genes (7): ACSL1, DDX56, LMTK2, METTL1, PA2G4, POGLUT3, RAB3D
Column: 13293_2024_588_MOESM3_ESM.xlsx-male_brain-Unnamed_58; 13293_2024_588_MOESM6_ESM.xlsx-male_brain-Unnamed_58

Genes (7): ACSL4, FOSL1, GTPBP1, H2AC14, KLF4, TBC1D13, TMCC1
Column: 13293_2024_588_MOESM3_ESM.xlsx-male_brain-Unnamed_59; 13293_2024_588_MOESM6_ESM.xlsx-male_brain-Unnamed_59

Genes (7): FADD, FKTN, GBP3, MLF2, MORF4L2, RSBN1, ZNF609
Column: 13293_2024_588_MOESM3_ESM.xlsx-male_brain-Unnamed_60; 13293_2024_588_MOESM6_ESM.xlsx-male_brain-Unnamed_60

Genes (7): DAZAP2, FDFT1, HLA-E, PDP1, RHOB, TRIM14, TTLL12
Column: 13293_2024_588_MOESM3_ESM.xlsx-male_brain-Unnamed_61; 13293_2024_588_MOESM6_ESM.xlsx-male_brain-Unnamed_61

Genes (7): FDXR, NLK, POLA2, RBFOX1, SUPT7L, TAF11, TNRC6A
Column: 13293_2024_588_MOESM3_ESM.xlsx-male_brain-Unnamed_62; 13293_2024_588_MOESM6_ESM.xlsx-male_brain-Unnamed_62

Genes (7): BIRC2, FARSB, FECH, MEF2D, OTUD4, RSL1D1, SH2B3
Column: 13293_2024_588_MOESM3_ESM.xlsx-male_brain-Unnamed_63; 13293_2024_588_MOESM6_ESM.xlsx-male_brain-Unnamed_63

Genes (7): CTDSPL, DPP3, E2F2, FGF2, GPR82, TMED9, ZFP36L1
Column: 13293_2024_588_MOESM3_ESM.xlsx-male_brain-Unnamed_64; 13293_2024_588_MOESM6_ESM.xlsx-male_brain-Unnamed_64

Genes (7): AP3S2, ERAL1, FGF11, GATA6, RCAN1, SPCS1, TRIM44
Column: 13293_2024_588_MOESM3_ESM.xlsx-male_brain-Unnamed_65; 13293_2024_588_MOESM6_ESM.xlsx-male_brain-Unnamed_65

Genes (7): FKBP1B, GIPC1, HNRNPA2B1, NTMT1, PPP1R12C, SOD2, SPRY1
Column: 13293_2024_588_MOESM3_ESM.xlsx-male_brain-Unnamed_66; 13293_2024_588_MOESM6_ESM.xlsx-male_brain-Unnamed_66

Genes (7): ARPC2, FOXC1, FUT9, KPNA4, KRT7, RNF111, RNF141
Column: 13293_2024_588_MOESM3_ESM.xlsx-male_brain-Unnamed_67; 13293_2024_588_MOESM6_ESM.xlsx-male_brain-Unnamed_67

Genes (7): AKT3, FOXM1, KCTD9, LAMP1, MORF4L1, TRIM28, ZNF107
Column: 13293_2024_588_MOESM3_ESM.xlsx-male_brain-Unnamed_68; 13293_2024_588_MOESM6_ESM.xlsx-male_brain-Unnamed_68

Genes (7): ANXA11, FKBP9, FLG, GDE1, HAUS6, LSAMP, SF3B4
Column: 13293_2024_588_MOESM3_ESM.xlsx-male_brain-Unnamed_69; 13293_2024_588_MOESM6_ESM.xlsx-male_brain-Unnamed_69

Genes (7): ACTC1, AFTPH, AZIN1, EIF1B, FLOT2, MEF2A, OIP5
Column: 13293_2024_588_MOESM3_ESM.xlsx-male_brain-Unnamed_70; 13293_2024_588_MOESM6_ESM.xlsx-male_brain-Unnamed_70

Genes (7): ACTN2, DNAJC10, FN1, KLHL28, MAP3K5, PCBP1, PLXND1
Column: 13293_2024_588_MOESM3_ESM.xlsx-male_brain-Unnamed_71; 13293_2024_588_MOESM6_ESM.xlsx-male_brain-Unnamed_71

Genes (7): ADCY9, FIGN, FPGS, KDM6B, MICB, PURB, QPCTL
Column: 13293_2024_588_MOESM3_ESM.xlsx-male_brain-Unnamed_72; 13293_2024_588_MOESM6_ESM.xlsx-male_brain-Unnamed_72

Genes (7): CDV3, FXN, NDE1, NPTXR, PARP1, TSPAN31, ZNF180
Column: 13293_2024_588_MOESM3_ESM.xlsx-male_brain-Unnamed_73; 13293_2024_588_MOESM6_ESM.xlsx-male_brain-Unnamed_73

Genes (7): ALDH1A3, CUL3, FRK, HCAR3, QPRT, RUFY2, TRPM7
Column: 13293_2024_588_MOESM3_ESM.xlsx-male_brain-Unnamed_74; 13293_2024_588_MOESM6_ESM.xlsx-male_brain-Unnamed_74

Genes (7): ALDH3B2, EBAG9, ESRP1, FTL, GAPVD1, KIAA1143, PNMA1
Column: 13293_2024_588_MOESM3_ESM.xlsx-male_brain-Unnamed_75; 13293_2024_588_MOESM6_ESM.xlsx-male_brain-Unnamed_75

Genes (7): ALDH3A2, FUS, NMUR1, RNF150, SNRK, TLK1, TOR1B
Column: 13293_2024_588_MOESM3_ESM.xlsx-male_brain-Unnamed_76; 13293_2024_588_MOESM6_ESM.xlsx-male_brain-Unnamed_76

Genes (7): CCT5, KDSR, NUFIP2, SMYD5, TMOD3, TOR4A, XIAP
Column: 13293_2024_588_MOESM3_ESM.xlsx-male_brain-Unnamed_77; 13293_2024_588_MOESM6_ESM.xlsx-male_brain-Unnamed_77

Genes (7): APLP2, BAZ2B, DPP8, EFR3A, GABRA1, KIAA1549, SPON1
Column: 13293_2024_588_MOESM3_ESM.xlsx-male_brain-Unnamed_78; 13293_2024_588_MOESM6_ESM.xlsx-male_brain-Unnamed_78

Genes (7): ARG1, BCOR, CLSPN, GAPDH, HP1BP3, NEDD8, RNF19A
Column: 13293_2024_588_MOESM3_ESM.xlsx-male_brain-Unnamed_79; 13293_2024_588_MOESM6_ESM.xlsx-male_brain-Unnamed_79

Genes (7): ATP1B3, BLTP3A, GATA3, MRPS16, NUCKS1, PAX9, ZNF107
Column: 13293_2024_588_MOESM3_ESM.xlsx-male_brain-Unnamed_80; 13293_2024_588_MOESM6_ESM.xlsx-male_brain-Unnamed_80

Genes (7): AUP1, CEP55, GBP1, PITPNA, SEMA4C, SH3GLB1, ZYG11B
Column: 13293_2024_588_MOESM3_ESM.xlsx-male_brain-Unnamed_81; 13293_2024_588_MOESM6_ESM.xlsx-male_brain-Unnamed_81

Genes (7): BBS10, BCAT1, CMTM6, GJA8, NIP7, PLCL1, RIF1
Column: 13293_2024_588_MOESM3_ESM.xlsx-male_brain-Unnamed_82; 13293_2024_588_MOESM6_ESM.xlsx-male_brain-Unnamed_82

Genes (7): C11orf24, CALM3, GIMAP4, GJB2, PPP2R5E, TRMT10C, ZNF696
Column: 13293_2024_588_MOESM3_ESM.xlsx-male_brain-Unnamed_83; 13293_2024_588_MOESM6_ESM.xlsx-male_brain-Unnamed_83

Genes (7): ASH1L, CALU, GLI2, NAA50, OTUD4, PRB3, RNF125
Column: 13293_2024_588_MOESM3_ESM.xlsx-male_brain-Unnamed_84; 13293_2024_588_MOESM6_ESM.xlsx-male_brain-Unnamed_84

Genes (7): CAMK2D, FAM120C, GCC1, GLUL, KLHL15, NCAPG2, TYRO3
Column: 13293_2024_588_MOESM3_ESM.xlsx-male_brain-Unnamed_85; 13293_2024_588_MOESM6_ESM.xlsx-male_brain-Unnamed_85

Paper: PMC10832236 (part 8 of 9)
